Paper: PMC10580238
Gene lists read by software from the paper's tables and supplementary files (Rummagene). Names were converted to human gene symbols, whatever the organism studied; row order is not kept.

Column: an3c04398.nxml--sample
Caption: enlargement of the nanostructures with respect to nominal dimensions; this information is reported in **Table 2**  Effective Geometries of the Fabricated Arrays of NanostructuresND1ND2ND3ND4ND5E1
Genes (5): MT-ND1, MT-ND2, MT-ND3, MT-ND4, MT-ND5
